Paper: PMC3314980
Source: Rummagene, which extracts columns of genes from supplementary tables. Genes are given as human symbols even where the study used another organism, and not in the table's order.

Column: main.nxml--Unnamed_1
Caption: The clinical presentation, biochemical results, and genetic characterization are summarized in **Table 1**Affected geneMTND3MTND5NDUFV1NDUFA10NDUFS1BCS1LSURF1SCO2COX15COX6B1MTATP6TMEM70
Genes (12): BCS1L, COX15, COX6B1, MT-ATP6, MT-ND3, MT-ND5, NDUFA10, NDUFS1, NDUFV1, SCO2, SURF1, TMEM70
